Gene lists read by software from the paper's tables and supplementary files (Rummagene). Names were converted to human gene symbols, whatever the organism studied; row order is not kept.

Genes (56): HMMR SIRPB2 TJP3 C1QA LDHA VPREB3 TSPAN13 GGH IFI27 TBC1D4 GBP2 PSMA4 TNFRSF21 STK16 TBKBP1 HMGB2 HAT1 ANKRD22 HMGB3 FBXO6 CEP55 JAK2 PKMYT1 SPAG6 TEAD2 WDR27 MXD3 VSIG1 PARP9 IFI16 B4GALT5 POLR2J ZNF135 TRPC1 KIF4A CDC25C EXOSC4 PELO ZNF573 C2 LMNB1 GPSM2 E2F2 ZNF365 C1QC BATF NAT1 MRPL51 CDC50B FAS PLSCR1 NMI ZNF10 C1QB CTNNAL1 UBE2C
Column: pone.0311130.s002.docx-0-Gene

Genes (55): SDK2 NCAM1 ABCB1 KLHL3 OLFM1 COBLL1 CAMK2N1 PLEKHB1 SLC16A10 SALL2 GSTM3 OSBPL10 AFF3 HOOK1 NLGN2 AXIN2 PLXNA1 CRIP2 BIRC3 IGFBP3 SPRY1 SPON1 FCGBP CCR7 CACNA2D2 DBNDD1 SPOCK2 CR2 LRRN3 CD79A EPHX2 DHRS3 BANK1 FCRL3 CD40LG RAB11FIP5 AKT3 NRCAM PDE9A RGMB SPIB AHNAK PLEKHA1 SH3YL1 IL7R DSC1 LDLRAP1 CNN3 BACH2 NR3C2 KIR2DL1 FMNL3 AK5 STRBP PLAG1
Column: pone.0311130.s002.docx-0-Gene_1

Genes (958): RPL14 RPRD2 ANKRD36 ZSCAN22 MBNL3 SNX12 NCBP2 PARP1 FAM217B RPS6KA5 LBR AAK1 SLX4 FAM222B RAN ZBTB18 POGZ NAV1 WASF2 TPM3 MRPL40 CNDP2 ACTR2 ARHGAP1 CHEK2 NAA50 SULT2A1 SNX7 UQCRFS1 DUSP5 BTN3A1 SCML2 GOLGA3 TMEM170A ARHGAP32 MSL1 BCL2L11 DCAF7 ACAT1 ZBTB3 TRIB3 SLC5A6 XPO1 BZW1 ENPP4 NFKBIA RAB34 DCAF4 RAF1 ARHGAP12 TNFRSF10B NOL11 CHAC1 MSH6 ZNF691 PAK2 ADGRB2 CCAR2 FBLIM1 SRRM1 POLR1B FBXO28 TAB2 ZMYM2 MED13L DNMBP TRIM37 DCP2 LAMC1 PPP1R37 UGT8 STX16 MED4 AGO3 CHFR BIRC5 LRRC58 WASL SUMO3 TRAM2 EXOSC8 PCNA CMTM3 ACTN4 PNRC2 PDPK1 LZIC NOTCH1 FOXO1 RTN4 CCND1 MIX23 FKBP1B OXSR1 ATF7IP WWTR1 ARHGDIA CSTF3 LASP1 PPARGC1B GYG2 MTMR3 HMGB2 WIZ XPO6 FUT4 NF2 SLC9A6 FURIN SSU72 LAMTOR3 MAGI1 TNK2 PHC3 DUS1L TNFAIP3 NACC2 ZBTB8A CFL1 IFNG PSAP EGLN3 RARB SAP30BP DNAJB12 SETX DEF8 SLITRK4 FLYWCH2 CRIM1 SLC10A3 DCAF10 RCE1 ZNF264 JADE3 CALM2 SYPL1 MAPRE3 ZNF224 PAF1 IKBKB CHUK SMU1 UCK2 ZMYND19 NR0B2 SREK1 PAG1 HNRNPK CTDSP2 VRK1 PPM1A HOXA5 CCNE1 NEK6 ZNF317 RHOT2 MT1E ZBTB7A OSBPL3 JCAD SPTY2D1 ZNF550 GATAD2A HMGA2 SHOC2 MED24 MAPK14 NUFIP2 HMOX1 H2AX ZCCHC2 MINK1 RECK MAZ ANLN RNF168 LIPA ZIC5 MEN1 NPTX1 CRY2 SH3PXD2A SLC52A2 TMEM127 ZNF208 EGFR E2F7 CARD10 TGIF1 ZNF267 TOB1 GTF2A1 HECTD3 WEE1 ARL1 MXI1 TSC22D2 IMPDH2 LSM11 AAMP NACC1 CSDE1 NFIB HDDC2 RACK1 NCOA5 PTPN9 ASH1L SECISBP2L SESN2 DNAJC5 SRSF2 GMPS CACUL1 PURG PUM3 CDC73 ZBTB4 MRPS24 BRCA1 LDLR FLNA EFTUD2 KIF23 BACC1 RAB5C ADAM17 TNFSF9 AP4B1 COPS7A OGFR SERGEF MB21D2 ABCE1 CHERP ACBD5 COX10 LUZP1 CDKN2A PRMT2IP HSPA8 NUBPL DIAPH1 DICER1 PDRG1 ITPRID2 PPARG ZNF281 PACSIN3 NOP56 UBE2C GNPAT KPNA6 BCL2L2 G3BP1 CWC27 JAK1 AMOTL1 EHD2 AHNAK NDUFA7 URM1 TMED7 VPS35 VCAN TXNIP CCND3 CRKL ZNF138 FZD4 AGPAT3 AEN NAPG WIPI2 RPL22 ZNF621 RBBP6 HADHB CNOT4 MCFD2 HNRNPA2B1 MAP1B GALNT1 TOR2A HSF2 RNF11 NSD2 DHFR ADRM1 MLEC GRSF1 SNRPD3 GRB10 PDLIM7 ALG5 PPIC ATG2B CDK2AP2 TRIM4 TSNAX TGFBR3 CAP1 ZNF800 CDK4 PCK2 MTOR USP5 ZFC3H1 TAB3 ZNF12 TXN2 ATP6V0E1 USP10 BLCAP RSBN1 ZNF711 SMAD3 UBN2 EDN1 CPT1A RAD54L2 STK38 CPEB3 SLC25A15 ARL6IP1 OGT HDGF ANPEP ZNF678 AP2B1 UBD AUNIP CISD2 SPEN CD2AP PPP6R3 FXR1 IQCB1 NICN1 ACVR1B ADD1 MED19 MATR3 DNM2 KANSL1 C11orf24 FASN PEDS1-UBE2V1 ATP6V0D1 NARF CTSA AMOTL2 CNN2 MAP4 UBE2D3 DEPDC1 KLHL15 KHNYN MCOLN2 RIF1 MMP14 SNRPC E2F1 ZNF217 MSMO1 MMGT1 NKX2-5 IFT38 ILF2 PAFAH1B2 CIRBP GP2 FGF2 TGFB1 SNRPB2 PACS2 PRSS8 BLTP2 MARCKS ZFYVE26 NOTUM MID2 PSTPIP2 GUCD1 PXK TOR1AIP2 TCP1 NKAPD1 MAFB ZNF273 ERGIC2 EMC1 EFNB2 MCM4 ELP1 STRADB SLC7A2 MZT2A MT-CO1 PAK4 EOGT AMOT PSMD4 HIF1AN VHL MRPL27 DYNLL2 PCGF6 CNNM4 DCTN5 MALSU1 TSPAN14 KMT2D ADD3 NUP43 TM9SF3 TOMM22 EIF4E IFITM1 IL6ST GJA1 RUNDC1 DCP1A NFE2L1 PTPRF LMLN TRIM59 GRINA PRNP PIK3R1 SMAD5 ARHGEF18 UNG CCND2 HBQ1 ITPR3 OSBP RNF4 HOXB3 DYNC1LI2 MID1IP1 SATB2 INSIG1 NETO2 TBPL1 RNF38 PSMD1 GBA2 TMEM245 USP42 PDIA6 TULP4 RRM2 AGFG1 NOP14 KLF10 LSM12 PTAR1 MTF2 SLC7A1 GTF3C2 OARD1 TMEM209 BCL2 FAM171A2 ACVR2B TUBGCP2 EIF4G3 NKD1 SNU13 UBR3 CHEK1 PRRG4 SGPL1 TLK1 RER1 GGA2 AKT3 MDM4 ZBTB34 TOP1 JARID2 PLIN3 SIK1 CSK PPIA RFK GMFB GOLGA8A DYRK2 UBE2Z MYC SOS1 CCNB1 VEGFA RAD23B EMP2 SOX4 STX6 CANX SGO1 ARFIP1 NOTCH2 SAMD8 CCT6A RPS2 DCUN1D3 KIF1C ATXN1 RRAGD CDK19 ABCB9 MKLN1 TLN1 HAPSTR1 ACACA SALL3 ANAPC13 CDC25A VPS25 RPS16 GFPT2 CEP55 RAPH1 RBPMS2 VAV3 POC1B-GALNT4 MED16 FOXK1 FBXO34 UGDH CAPN15 PNISR WIPF2 CLTA STARD7 BTBD3 RAB5B SLC16A1 CELF1 NET1 ERBB3 PI4K2B GNS ZNF622 SRPRA AVL9 HPRT1 HAUS3 CBX4 NABP1 LMNB2 HIC2 HACD3 CA2 TBC1D14 IER3IP1 PDZD11 PRKACB MAP3K9 PER2 AURKAIP1 PLOD1 PRDX6 NRIP1 SLC38A2 PLEKHA1 ANKRD17 AMD1 TNRC6A NEDD4L ACTL6A GLYR1 S100P PIGA MAK16 MAPKAPK5 ZCCHC3 ARHGEF7 VPS37A GLI1 CDK1 ARHGEF10L DCBLD2 PPP1R15B PRR14L ABCB10 RRP12 SPRED1 RNF144A SF3B2 DDX6 PHOSPHO2 CDCA4 MBNL1 GRK2 CCNA2 BLOC1S2 GNAI3 TP53 GIGYF1 RAVER2 EIF4A1 RPL19 MIDN IGF1R PSAT1 PDLIM5 ZMAT3 ZNF257 CCNT1 RACGAP1 PROSER1 GALNT7 PTEN LDHB TDRP CCDC32 POM121C N4BP1 FAM168B NDST1 H3C10 CDC42SE2 R3HDM4 TGFBR2 HNRNPDL SMAD7 CBY1 AGO4 POLR3D ARIH1 NOS3 QKI ETNK1 EID2B FLOT2 PRDX3 NIPSNAP2 CLIC4 SSRP1 PNN INAVA SVIP RMND5A ZNF107 KCTD10 STK35 TMEM94 SOWAHC C8orf33 TMEM64 CREBRF SETD1B HSPA1B PRKAA1 TNPO3 ANP32E CCDC59 UBE3A TNPO1 NOL9 GATAD2B RDH11 MLLT6 SKI TUBA1B RAB14 BRWD1 TUFM IER5 CCAR1 ACAA2 CDKN1A NAE1 MEOX2 RLIM KLHDC3 TM4SF1 FNIP1 DYRK1A TNIP2 STXBP4 ABHD2 TRPC4AP CDC20 ZNF275 SRRD MIS18A UFM1 F2RL1 SESN3 PA2G4 SLC2A3 ZNF24 HOXA9 SLC46A1 ALDOA BTG2 DAD1 PSME1 ABL2 PPM1F MYO5A ZFYVE9 COP1 COMMD9 SNTB2 CDKN1B GPRC5A CSF1 ZBTB7B ARHGAP19 PRIM1 SMO SOCS6 OLR1 FZD5 NCSTN HMGCS1 CLIP1 GNB1 LLGL1 CEPT1 CDK6 EIF4H CCDC117 SSR1 RALA UBE2I THOP1 SLC11A2 DLG5 KIFBP CBX6 HNRNPL MAVS RANBP1 PIM1 TOR1AIP1 EIF2S3 MBOAT1 MREG CMTM4 PLEKHF2 NASP ACTB SERINC3 DDX47 TRIM36 PCMTD2 FAH CLN8 KLF4 CDC50A SPART CRTAP TNF PRDM4 YRDC YES1 RRAS2 BCL2L12 TNRC6B SFRP1 APP AKAP7 MMS19 TSR1 ATXN7L3B KLF6 BMPR2 GABARAPL1 POLR2E STK4 NRBF2 BTG1 LCLAT1 PLAG1 POP7 AKAP11 TAC1 TRIM11 PLA2G4F PLAU AURKB VGLL3 MT1M NPDC1 EEF1A1 BTRC DSC2 DHCR24 TERF2 GANAB ECH1 GHITM SMOC1 SCML1 E2F3 ALDH5A1 PSME3 SESN1 AP5M1 PI4KB PRUNE2 CALU TACC3 METAP2 FGF11 FZD6 ZNF669 RUNX3 DND1 ACVR1 TUBB2A KLHL21 FGFR3 SNAPIN CNEP1R1 ATG9A NCKAP1 ZNF253 KIF5B SALL1 H1-4 MARCKSL1 MYLIP PTPN4 BCAR1 FBXW7 SLC29A4 CD34 PPP1CB UBE2K THRA FOXQ1 RAP2C YWHAQ RFX7 DDX3X JMJD1C DMTF1 CASP3 NFAT5 PCMTD1 AK3 RBPJ E2F4 POLR2D UBB KHSRP MOB3A MAPK7 PLAGL2 ELOA TMCC1 DNAJB9 FOXN2 CHD8 ITFG1 BTF3L4 VCPIP1 E2F2 IRF1 DDHD2 SYNGR2 MRPS22 TAOK1 UGCG SCAMP2 GET1 PPP1R11 CYP20A1 BEX1 EDEM1 CDCA7 TCEA3 MPV17 MECP2 UBC DEDD UQCC1 UQCRB CTCF ZNF268 MCM10 TYW3 TOMM34 GTF2E1 OTUD3 PRDX1 CTDSP1 PHF10 SCD PHAF1 MET AKT1 RBMS2 CLCN3 RBBP4 SNTB1 NUCKS1 ZBED1 PRR13 RPL7L1 FAM234A RAB11FIP1 RB1 CCT7 MYH9 ZNF367 DNAJA1 ACD BCL7A CDC37L1 PPP6R1 C2orf69 RGS5 PTGFRN SEMA6D LMNB1 DTL CCL2 MAFK ERBIN VPS51 PSMD14 CCNG1 KPNA1 ADPGK BMAL2 ALG1 SLAIN1 ATAD3A HOXA10 FEN1 SBNO1 LDHA GRB2 MED22 CCDC137 STRN3 SRRT SMAD4 BCAT1 SLC35B2 QSER1 MBD6 WNT7A ENPP5 C11orf68 THAP12 HNRNPA1 ZNF682 LSM14A SMARCA5
Column: pone.0311130.s006.xlsx-Sheet1-target_symbol

Genes (958): PTGFRN TLK1 NAV1 AP2B1 HOXB3 GNB1 ARHGDIA ZFYVE26 ZNF24 GFPT2 SLC7A1 BRWD1 MRPL27 CALU TNFRSF10B CCT6A AVL9 BMAL2 FZD4 SMOC1 TUBGCP2 POLR2E ITPRID2 DDX47 NACC2 TBC1D14 MAGI1 TNK2 E2F7 PHC3 RNF168 DDX3X SMAD3 LSM11 DNAJB9 RRM2 EOGT HNRNPL NOL9 NIPSNAP2 PPP1R11 PER2 DHCR24 TXN2 PI4KB PRUNE2 DCBLD2 OSBPL3 AURKAIP1 CEP55 OGT CYP20A1 ARHGAP12 ATF7IP GRK2 HOXA9 THRA PPM1A RER1 SNRPD3 MALSU1 TOB1 KPNA6 MED13L EMP2 RPL14 ADAM17 NICN1 MYLIP CNOT4 RPS6KA5 CDC37L1 UGT8 SLC11A2 HAPSTR1 AMOT YRDC VPS51 ALDOA PHOSPHO2 SLX4 MATR3 ABCE1 TRIB3 ZBTB34 SSU72 ARIH1 DTL NR0B2 PLA2G4F RNF144A NFIB PSMD4 SERGEF DNAJB12 ZNF264 PSMD1 VHL OARD1 OXSR1 PUM3 CSK JADE3 RARB QKI DUSP5 DCAF10 G3BP1 GIGYF1 UBR3 PCMTD1 CTDSP2 KIF23 POM121C SNU13 NDST1 GTF2A1 CMTM3 LMNB1 WNT7A MSL1 TNF TSR1 CDKN2A CFL1 GJA1 PLAU SLC35B2 CDK4 SPART MAP1B VEGFA DEDD ZNF367 PLAGL2 LLGL1 PRKAA1 TSPAN14 CHUK PIK3R1 CPT1A SRRT PIGA CDK6 C11orf24 NRBF2 AP4B1 BLCAP TRAM2 LDLR KMT2D PSAT1 NET1 CTSA ABCB10 ACBD5 E2F2 MT1M PRRG4 CNNM4 JAK1 CDC42SE2 DCP2 SFRP1 THAP12 CD2AP MCM4 NCKAP1 PNRC2 MAPKAPK5 NPTX1 SCD SMAD5 HNRNPA2B1 QSER1 GPRC5A SLC9A6 ZNF208 BRCA1 ZFYVE9 STK4 TNPO3 CCND1 PACSIN3 ACD FGFR3 TCEA3 FAM171A2 CCNA2 LIPA CLCN3 PRKACB IER3IP1 LSM12 WIZ SETX RAB34 AK3 SNRPC AGO4 CRKL ANP32E PDIA6 ENPP5 ARL6IP1 ALG1 DYNLL2 POLR1B ATP6V0E1 UQCC1 RAD54L2 MTF2 MRPL40 DIAPH1 BTF3L4 MIX23 PTPRF ARL1 ABL2 EMC1 UFM1 LCLAT1 CHAC1 OSBP UQCRFS1 MBNL1 SESN2 NOP14 CCND2 ADRM1 STK38 RBPJ INSIG1 EIF4A1 FAM222B SMAD7 SPTY2D1 NAE1 RAVER2 CDK1 XPO1 MINK1 CARD10 MYC DCUN1D3 ADD3 THOP1 ELP1 CACUL1 KLHL15 ARFIP1 FBXO34 ZNF12 IRF1 DHFR RRAS2 RAB5C ZCCHC2 NUBPL CCDC32 IFITM1 ETNK1 PPP1CB UBE2Z TOR1AIP1 SRPRA PDLIM5 SOWAHC FASN FUT4 MMGT1 ABHD2 PPARG GLYR1 CBY1 PPP6R1 NASP HDGF GALNT7 TOP1 PLIN3 RRAGD AP5M1 FXR1 GATAD2A HIF1AN LAMTOR3 RAF1 SNAPIN GATAD2B GGA2 PSTPIP2 CSF1 CEPT1 UBB FKBP1B AGPAT3 PCGF6 DLG5 ERGIC2 ACACA DNAJC5 UQCRB EEF1A1 IQCB1 IKBKB MAP3K9 C11orf68 UGCG SALL3 UBD RPS16 CIRBP RGS5 PA2G4 PI4K2B JCAD TRIM59 TRPC4AP HNRNPK GNAI3 CDK19 POGZ PPIC AURKB PTPN4 TGFB1 DNMBP RIF1 CAP1 GHITM ECH1 FBXO28 SSRP1 ZBTB3 SESN3 ZMYM2 ZNF550 HPRT1 EIF4G3 TOMM34 PTAR1 TGFBR3 TMED7 POLR2D NOTCH1 GOLGA8A IMPDH2 HOXA10 LBR SNTB2 CELF1 KPNA1 ACAA2 RNF38 NRIP1 NFAT5 RPRD2 VCAN SNX12 MBOAT1 RALA CCNG1 SSR1 E2F1 SETD1B CANX CLIC4 PSMD14 AGFG1 MTMR3 RDH11 ZNF281 WASL RAB11FIP1 MRPS22 MIS18A CRY2 SOS1 GRINA RAPH1 POP7 GRB10 SEMA6D ZMAT3 SH3PXD2A RAD23B COPS7A TNFSF9 DYRK1A ZNF273 ARHGEF18 ANAPC13 AKAP11 TNFAIP3 PACS2 BTG2 VAV3 GYG2 ZMYND19 TRIM36 DDHD2 BTRC DNM2 KCTD10 MAFK SOX4 WIPF2 HNRNPA1 MXI1 SLC38A2 SHOC2 BLOC1S2 COX10 PRR14L NCBP2 NDUFA7 MMP14 RAN WASF2 SCAMP2 TBPL1 DDX6 MCOLN2 LRRC58 MAVS TAB2 CCDC59 MDM4 MBNL3 PDLIM7 RECK EXOSC8 SUMO3 IER5 AGO3 FZD6 BCL2 ARHGEF10L PSME1 TDRP GP2 PNN BCL7A KLF4 TMEM94 ABCB9 PAG1 ATP6V0D1 PSAP HDDC2 AAMP PSME3 MAPK7 UBE2D3 SMO RAB14 ACTR2 DCTN5 MSMO1 MSH6 HBQ1 DCP1A UBN2 ZNF224 FOXQ1 TOR2A CALM2 CHERP C2orf69 H3C10 PPIA AHNAK RB1 SRRD BEX1 UCK2 SCML1 SPEN PURG NOP56 HMGCS1 NCOA5 CDC50A ACTL6A ITPR3 AMOTL2 LAMC1 ANLN CRTAP MAP4 SMARCA5 KHSRP UNG RPL22 ACVR1B RAP2C H1-4 PLOD1 METAP2 NEDD4L VPS37A KHNYN TULP4 CDKN1B SECISBP2L ZNF800 RUNX3 CCND3 HSPA1B NETO2 PPP1R37 PPARGC1B ATG9A NOS3 SLAIN1 ZBTB18 CASP3 H2AX CSDE1 NFKBIA ACTB CMTM4 PPP1R15B NEK6 SLC25A15 EIF4H VPS35 GLI1 NKD1 BZW1 STRADB FAM168B POC1B-GALNT4 CAPN15 NABP1 RPL19 AMD1 PRDX3 TNRC6A ZBTB4 TAOK1 ZNF669 ERBB3 RANBP1 FAM234A PDRG1 TOR1AIP2 KLF6 MET OLR1 FOXK1 SGO1 ZNF691 SMAD4 HNRNPDL HAUS3 MAK16 TCP1 DCAF7 JARID2 USP42 EIF4E ALG5 SRSF2 RCE1 AKT3 N4BP1 FAH NUFIP2 TUFM CBX4 AKAP7 E2F3 PIM1 UBE2K MID1IP1 PCNA CCAR2 UGDH ZNF267 DUS1L GTF3C2 CCDC137 PNISR LASP1 MYH9 LDHB FOXN2 DEPDC1 ARHGEF7 MAPK14 HMOX1 MMS19 ZNF275 RBBP6 CNEP1R1 DND1 MRPS24 DMTF1 RBBP4 HOXA5 STK35 ARHGAP1 LSM14A LDHA TGIF1 USP5 SYPL1 MED22 PHAF1 GRSF1 SNTB1 IGF1R CTDSP1 CSTF3 SMU1 SIK1 ZNF257 PRDX1 KLHDC3 PRNP SLC52A2 CD34 BIRC5 ATG2B GMPS ANPEP BCL2L12 CLN8 RAB5B BCL2L2 NCSTN PDZD11 TNIP2 TOMM22 FZD5 SLC7A2 TSC22D2 WIPI2 NSD2 MBD6 EDEM1 MAPRE3 RLIM MED4 GANAB CCNB1 TACC3 CWC27 SCML2 PRDX6 IFNG RBPMS2 BCAR1 CLIP1 ELOA TRIM37 TRIM11 TMEM170A SNX7 CBX6 MAFB ZSCAN22 OTUD3 RACK1 SOCS6 UBE2I MEN1 YWHAQ YES1 PXK ITFG1 ARHGAP32 PROSER1 MKLN1 ZNF138 TUBB2A BTG1 WEE1 BTN3A1 KLHL21 CRIM1 NFE2L1 EIF2S3 NOTCH2 ZBED1 ZNF268 TP53 WWTR1 SBNO1 RACGAP1 STX16 TNRC6B FBXW7 ADD1 CTCF SLITRK4 PRR13 SATB2 SESN1 TMEM209 RBMS2 RMND5A STX6 HMGB2 VGLL3 FURIN MT1E PEDS1-UBE2V1 CDCA4 PAFAH1B2 HMGA2 MOB3A DNAJA1 MED19 HIC2 CA2 PTPN9 CLTA MYO5A GNPAT STARD7 GET1 MCFD2 BCL2L11 CDK2AP2 GALNT1 S100P AKT1 GUCD1 TM4SF1 ANKRD17 DYNC1LI2 ENPP4 HADHB ACAT1 TERF2 TNPO1 APP EFTUD2 SLC29A4 SYNGR2 TMEM64 ZBTB8A TYW3 DSC2 TM9SF3 MREG RSBN1 DICER1 ZNF711 PPM1F SLC5A6 SLC2A3 NACC1 FGF2 TGFBR2 CDKN1A NOL11 SF3B2 ALDH5A1 ZNF621 ZNF682 EFNB2 PLAG1 SAMD8 GABARAPL1 MB21D2 SALL1 AUNIP E2F4 COP1 RNF4 ZCCHC3 ZNF678 EGFR RNF11 PPP6R3 ADGRB2 AEN UBE3A AMOTL1 MZT2A GRB2 BTBD3 ACTN4 MARCKS DAD1 KIF1C STRN3 TMEM245 EGLN3 HECTD3 CHEK1 PTEN ATXN7L3B PLEKHF2 NPDC1 EHD2 CISD2 NF2 F2RL1 KIFBP VCPIP1 SGPL1 ILF2 FLNA OGFR BACC1 CCAR1 TMEM127 POLR3D TRIM4 INAVA TAB3 C8orf33 CCNT1 RRP12 TXNIP FBLIM1 LZIC PAF1 PRSS8 ZNF217 TUBA1B CCNE1 ACVR1 VRK1 ERBIN FEN1 MTOR MID2 UBE2C CNDP2 MCM10 CHEK2 FLYWCH2 FOXO1 CNN2 TAC1 ASH1L SPRED1 CDC20 RPL7L1 CDC25A ZNF622 NAA50 USP10 FAM217B PRDM4 KANSL1 TSNAX SULT2A1 GTF2E1 SLC10A3 MAZ ZNF107 PAK4 NOTUM PARP1 SKI RHOT2 CHD8 RTN4 ARHGAP19 CDCA7 PAK2 MECP2 SLC46A1 NAPG KLF10 MIDN CPEB3 SLC16A1 LMNB2 ATXN1 JMJD1C COMMD9 STXBP4 ZIC5 GOLGA3 GBA2 VPS25 EID2B GNS SAP30BP BMPR2 MPV17 CDC73 MLEC MLLT6 DYRK2 SERINC3 IFT38 SVIP GMFB MARCKSL1 RFK CHFR RUNDC1 FGF11 CCL2 ATAD3A CCDC117 PCMTD2 ZBTB7A LMLN PRIM1 ACVR2B SNRPB2 HSPA8 CREBRF MEOX2 IL6ST RPS2 SREK1 EDN1 ZNF317 HSF2 TPM3 ZFC3H1 BCAT1 NUCKS1 NKX2-5 BLTP2 URM1 PCK2 MED24 DEF8 UBC SRRM1 ADPGK PALS2 XPO6 FLOT2 NARF ZBTB7B PHF10 DCAF4 LUZP1 NKAPD1 MED16 NUP43 PDPK1 TMCC1 TLN1 PLEKHA1 ZNF253 AAK1 CCT7 HACD3 PRMT2IP FNIP1 R3HDM4 RFX7 KIF5B ANKRD36
Column: pone.0311130.s006.xlsx-Sheet1-target_ensembl

Genes (796): ARHGEF5 NDC1 POM121C TEAD1 TNKS2 PRRC2B PPP3CB TJP2 SRPK1 CEMIP2 MSMO1 ZNF267 SUMF1 TMEM245 HMGCS1 SLC9A6 ZNF292 GPRIN1 ATG7 MBTD1 IGF2BP1 LRCH1 ZKSCAN1 PDPK1 SET ZBTB44 SRSF1 ZNF587 TUBA1C ABLIM1 USP6NL PIK3R2 UBE2R2 MT2A RGPD6 CAMSAP2 ANKRD10 EPAS1 HSPA14 DDX39A ASPM STRN ADNP2 TMX3 PRKAR2B HSP90B1 QSER1 SF3B3 ACTN2 SLC12A4 SATB1 HSPA4L PRCP ATRN CD2AP DDAH1 THOC7 THBS1 SERINC1 FNIP1 JAG1 SMAD4 NLK FLNA CNTN1 LTBP4 MAN2C1 TRIP12 GLYR1 GGNBP2 HSPG2 RDH10 HIC1 ANKHD1 GBE1 OTUD4 SEC24C ZNF100 SEC23B ABCC2 ZNF770 RTN3 ABCC1 RAB22A PRKCI MYL6 SEC24A RRP15 PRKCSH EIF4EBP2 IRS2 SORL1 RAD23B VKORC1L1 CXCL5 LRPPRC HSD17B10 AGO2 INO80D ZNF189 MAK16 NIPSNAP2 STK4 ELOVL5 SDE2 NFIA DUSP16 DNMBP AEN ITGB1 CFDP1 SMC3 GNB4 RFX3 ADAP1 AFDN ZNF428 ZBTB7A LRRC58 MYH10 CUL1 NR3C1 PON2 ICE1 ZNF417 TCERG1 RPS6KA3 SLC38A1 PIK3C3 ZNF638 HSPA9 NTN4 OPA1 DNAJB6 NFYA SNRNP200 TBC1D24 CDCP1 RRM2B USP28 DCAF8 ISLR NDUFA5 SLC20A1 ARHGAP5 KDM5B SAFB MAP1B NUMA1 WASF2 NSA2 UBN2 TSNAX MBNL1 DEF8 MTMR4 SEMA6D WTAP UBA6 CDC50A LEMD2 ADAM9 ALG2 SORT1 SLC7A1 POLR1F CORO1C ATP6V1E1 SMS TMOD3 TBL1XR1 PPWD1 MECR HMGCR SNX5 PSAP NELL2 SYT4 SNRPE PHIP LRP1B ITCH NDUFA8 FANCG JMJD1C UBE2O TUT4 HECTD3 TICRR PIAS1 EEF2K DEPDC1 BRIP1 MAPK9 FSAF1 FLNC UNC13B PTK2B ALDH9A1 ST8SIA6 YOD1 MACF1 MARCKSL1 CBX5 TRAPPC6B RNF167 LDHB KMT2C TNS4 HNRNPC TIRAP IVD TNFRSF10B MAF1 RAB8B ADAM19 IFI30 NIPA2 ATRNL1 KIF11 TUSC2 NCSTN NDST1 MRPL37 PARD6B COL4A5 ROBO1 FDFT1 SEC24D CLCN3 SRRM2 TSHZ1 SZRD1 PHACTR1 ATP11C SFXN1 RAP1A ZNF655 EFHC1 SQSTM1 TRAK2 POGZ LAMTOR1 LRRC8C TLK1 MCFD2 ARPC1A KCNK5 SRF ICMT F2R KDM7A HEG1 TAOK1 RRBP1 PTBP3 DNER HSPH1 SRPK2 CFAP97 DNAJA1 APLP2 ZC3H11A STX16 DICER1 RBM4 AKAP11 ZNF678 ANAPC1 EGLN2 ATXN1 C17orf58 TMX2 MYCBP2 ZNF141 NT5E HIF1A FMNL2 MORF4L2 MADD PRKD3 RBM47 N4BP2L2 JAK1 TOP2A NONO SERPINE2 FAM168B MRPS6 LRP2 NSD2 TOP1 WSB2 PRR14L CDK6 MPRIP BRMS1 TNRC6A NFIX DNAJC3 SLC1A1 CALU HAS2 SLC39A10 SSR3 WNK1 DTL SALL4 LRP6 TULP4 HNRNPUL2 SEPHS1 PLIN3 MAP3K5 CPS1 WIPF1 USO1 SPTAN1 MDH1 PPIF ZNF106 DUSP5 STAT2 SYT1 FNTA ASXL1 EEF1AKMT2 HNRNPUL1 CTDNEP1 TADA1 MED13L PDE10A CTNND1 PEG10 NOL4L STX6 SAFB2 GINS1 PMAIP1 GNAS SGK1 MTAP HUWE1 ASH1L FRYL KLHL28 WDR48 ZNF468 SSH2 TAF10 DNAJA2 BACH1 KLF5 BTBD3 ANKRD52 NUAK2 AHNAK CRIM1 CACUL1 AKAP9 TGFBR3 LAMP2 ZC3HC1 RAB1A ALMS1 MED13 ANKFY1 GSR IL6ST ZEB1 MRPL35 SND1 B4GALT5 LMAN2 PEBP1 BAG2 TXNRD1 RNASEH2B FTH1 SLC7A11 PNRC2 SMAD5 CHD7 MCM4 LEPROT MGAT2 MBTPS2 KIF5A ELF2 TMEM87B ARL6IP1 ACER3 PICALM DDX3X SEH1L RPL31 SCG5 TSHZ3 VPS35 MYH9 TUBB4B SLC1A3 IDI1 RBSN B4GALT6 SPSB4 DHX30 RAB11FIP2 NPC1 MAML1 TOP2B GHITM ATP2C1 SMG1 USP9Y OSBPL8 SLC17A5 CNOT6L DAB2 PXDN FIP1L1 SUN1 STAMBPL1 APAF1 AFF4 ZNF680 WDFY1 CPNE3 BNIP3L NCOA3 GGA1 MAPRE1 MIEF1 ERO1A UBE2V2 ZBTB2 DOCK9 DNTTIP2 NAP1L1 SKP1 RGPD8 MFSD8 USP9X POLR2A ANK3 EXOC4 PTGER4 NNT ACTR2 AVL9 CCDC28A PAK2 DSG2 LRBA ZNF675 CPOX EFEMP1 LPIN2 DCP2 RUNX1 ZNF217 RPRD1A PEAK1 PIGS AP1S2 IFNAR2 XRN1 RAB13 SRSF6 YWHAG KPNB1 ATRX NCKAP1 DOCK4 TTC3 UBE3A NUP43 CD55 TTN EIF5 CELF1 PPP1R12A ATG3 CSE1L CD93 ZNF462 ZBTB34 ZBTB11 ANKRD50 MRPS35 ZBTB18 STS ZNF518B UMPS RHOBTB3 CDC23 PDE8A REEP5 CCNT1 KBTBD8 SUZ12 XRCC5 NCOA2 BRAF BTBD10 DUSP11 HEATR5A YTHDF1 HM13 SDHAF2 TMED7 FBN1 ORMDL3 TAF1D UBB SS18 ATF7 LTBP2 CASP9 IREB2 CASP3 GET1 SPOCK1 POLR2M TNPO1 LAMA4 SHC3 SEC24B RNF138 CDS2 GTF2E2 CLTC CCND1 MEGF9 NEK7 SESN2 TP53INP1 CCNL1 SRSF11 BOD1L1 RFX7 TASOR2 MET ZNF639 SLC5A3 DIDO1 ARID3B NOP56 TNRC6B PBRM1 MED4 BLCAP UBE2D3 LANCL1 PVR YES1 AGFG1 TMEM128 PPP1CB ADNP COL6A1 NCOA4 SLC19A1 ZYG11B KIF1B ZZEF1 DST CDH2 NCBP1 PHF20L1 XPNPEP3 PRDX3 BPNT2 ZBTB43 ZNF253 LBR LAMC1 SAR1A YWHAE MTUS1 USP24 ZNF286A KCTD3 DCBLD2 TRIM35 RNPS1 HSPA12A TM9SF3 VCP ERH SLC4A7 DNHD1 FAR1 TRIM9 STK35 NACC1 ZNF260 TLN1 ADIPOR2 MAZ LAMP1 SMCO4 FOXO3 ELAVL1 IDH3G APOL6 TET3 PROSER1 VAT1 ABCA1 EIF1AX STAT1 MIA2 CHIC1 ARRDC3 ZNF519 LRIG1 SACS VPS50 FAM53B MIB1 ZFYVE9 PTPN14 ARF6 MFHAS1 ANK2 NDFIP2 STON2 CAPRIN1 USP1 RASSF8 ACTN4 NBEA FAT1 ZNF616 CCK SERBP1 GCN1 PAK6 BUB3 KMT2A PHLDA1 KLF12 VEGFA N4BP1 ATG2B SEC23A SENP6 C2orf69 SMARCC1 FNBP1L PKD1 DNMT1 DCBLD1 RNF10 GALNT1 NOAZFP BRWD1 PRRC2C ENC1 UBAP2L HEATR1 TCP11L1 TRIM28 ZNF506 KPNA4 TIAM2 CRTAP ADCY6 LETM1 STAT5B MSH6 HK1 KLHL24 PTP4A2 TMEM101 UBL3 GALNT11 FBXO11 LIN28B NOMO1 SLC7A6 UBE2Z AKAP10 HMGB2 MESD KIZ CDC42BPB TFRC ABCD1 XPO1 CEMIP B4GALT1 GPSM1 TSLIG3A SUCO HOMER1 VRK3 VPS13C CTBP2 UFM1 RRM2 PTAR1 UQCR10 ZC3H15 CANT1 EEF1G PRELID3B SLC30A9 GLO1 GJA1 ERBB2 CNN2 COL6A3 SH3RF3 SBNO1 ATP5MF ST7 RCBTB1 MAP4 SLC38A2 EIF1 ZXDC PRSS23 CTPS1 BTBD1 NFIB PPM1K RPIA ZNF275 TTPAL IDH1 NRDC NCOA6 YLPM1 SVEP1 CCNG1 MRPL38 TIA1 PPAT ZNF738 TOMM70 DBT PTPRB PI4KB PKP4 SMAD3 CPSF4 RTCA ENO2 PRELID2 ASAP1 ETFA TMPO HECTD1 ZNF697 TBC1D9 ANAPC7 PRKAR1A DYNC1H1 NACC2 CFH TMEM167A MBTPS1 NCEH1 PALS1 XIAP PUDP ST8SIA3 ABHD2 LASP1 COQ7 POMK TMEM59 RNF38 RAB32 FBN2 EIF2S1 NTRK3 TIPRL FBL ASNS PRPF39 SLC25A36 NARF PJA2 PDGFRB ELF4 MTMR9 YARS1 HIPK2 IPO9 ADGRA3 ADAM10 LIPA LRRC40
Column: pone.0311130.s007.xlsx-miR-23b-3p-circRNA-Unnamed_3

Genes (943): CAD SHTN1 APBB2 UPF1 TGM2 MTCH2 CREBBP RDH10 OTULIN ZNFX1 LRRC41 SYNE1 PPRC1 TONSL DCAF8 MOV10 NIPA2 NES AGO3 CCND3 NUMA1 SLC39A8 SERTAD1 PHLDB2 JADE2 PREPL ZFHX3 UBN2 DCUN1D2 SMYD5 NSD2 RCN3 NSD1 MANBAL EIF4E2 STC2 ANGEL1 SPON2 PPP1R16A MTCL2 PDSS2 ELP6 TRIM44 NREP MED13L CEP170B RRM1 ZDHHC8 AGAP3 GIT1 SLC3A2 TNFRSF1A ZNF561 MLEC DDX3X CAPRIN1 GLUD1 LTBP3 CRAT OGT OPN3 RHOBTB3 TULP4 SLC39A9 EXOC7 SEC14L1 ZNF740 NDST1 PODN NUP160 CIZ1 RRP1B SORBS2 S100A16 MRPL19 RAP2C KPNA3 IRF4 KMT2E ETS2 ARFGEF2 ZNF585B TRIB3 ALPK2 ZNF776 CNOT6 COL1A1 SH3PXD2A AP1B1 PTPRF RNF138 ZNF197 PRRC2C XPO6 FSAF1 TBC1D9 YWHAG SMO DYNC1H1 BCL2L12 APOA1 TSKU NCKIPSD APOL6 DPF2 DUSP16 RAPGEF1 MYH10 MYD88 BIRC6 DOT1L SLC39A1 MKI67 IGHMBP2 SMAD9 TOR3A DBNDD1 ZDHHC5 MAPKAPK2 DPYSL3 ILRUN ZZZ3 CDK16 CCAR2 KIF1A HPCAL1 TEAD1 DCHS1 AZIN1 CCL22 MCM3AP THRAP3 TET3 SSU72 KLF9 FAM120A HEG1 PPP1CA KMT5C BTG2 DDX46 GSS MEF2D BGN SEMA4G IPO4 G3BP2 TIMP2 PLPBP DNAJB12 DHX33 INSIG1 SUPT16H GIPC1 FAF1 TMEM214 DUSP5 CBX6 IGFBP4 ZCRB1 LMNB2 COLGALT1 SH2D4A MATR3 AFAP1 PSMD2 SLC7A1 HCLS1 BRWD1 HECTD1 VPS28 NCSTN UNC119B PIGS LZTS2 LAMTOR4 MTDH PLEKHB1 PIP4K2B LRP1 ABL1 NAE1 SAFB MED14 VKORC1 DCTN1 PPP1R12C NCOR2 PHC2 B4GALT1 TTC9C NCEH1 DUS3L SEMA6A MIEF1 MUC16 VPS37D PIH1D1 CUX1 FOXP1 PRR13 HIC1 TRIM11 URB1 RGPD8 TSPO MARCKSL1 GIGYF2 FMNL3 CDV3 PLEKHM2 ATP2B1 APPL2 TNIP1 EFR3A ZC3H13 ASH1L DNM2 MED12 PROSER1 PA2G4 CEP63 RNF149 ZNF362 NCLN HSPA4 LUZP1 CCT3 USF3 CACFD1 DIDO1 TUBGCP3 HP1BP3 TROAP ZBTB33 DAZAP1 TJP1 RNF44 MAN2B1 PPP6R1 TSPAN14 MCM5 RAB31 MTAP PDLIM2 CYFIP1 RTN4 UCK1 PPM1F SP100 EIF3B DGKZ ZBTB44 MAP1B RPS19BP1 TOP2B CTSD PCNT ZBTB11 RMI2 KLHL18 CHMP7 ZNF8 IRF1 TTN PMEPA1 EPAS1 HIPK3 AP2S1 DYNC2H1 CHKA FBRS OBSCN LASP1 USP54 HDDC3 IL2RG CSNK1D HIPK2 CLCN6 CMTR1 KDM5B LMF2 CDK6 FASN ID3 TAOK1 SOX9 PI4KB C1orf115 MGAT2 XYLT2 CD99L2 NAV2 PXDN ZNF579 SALL4 LAMTOR5 EIF2AK4 PLXND1 ARHGDIA PIP4K2A C6orf89 DDX49 ELP1 TAGLN2 NCK2 RRM2B IGSF9B MAF1 EXOC4 MAPKAPK3 SRRM2 BACE2 OSBPL8 ZSWIM8 SH2B3 BLTP2 KRT8 CYC1 PRSS21 RFTN1 CD276 COQ9 ANPEP SEMA3F C1orf198 PRRC2B NCAPG2 ADD1 PCBP2 SLC16A3 ASPH TLN1 BCORL1 AKT2 TTC3 NISCH FLII RALGAPA1 ZFYVE26 XPO5 RAB3GAP2 DDX23 INTS1 SLC35F2 IQGAP1 RAPGEF6 SMAD5 CAMKV WASF3 CELF1 VPS13C ZXDC TRAM1 STAT3 MCRS1 CDKN1B XPO4 TRPM4 ADGRB2 ATAD5 IP6K2 LAMB3 ASIC1 GSN TANGO2 LAMC1 C6orf62 FOSL1 VSIG10 VGLL3 CTNNB1 PRKCI KRT7 PDE2A DCBLD2 TMEFF2 ZKSCAN1 CTDSPL MICOS10-NBL1 CTDNEP1 INTS5 PAQR3 PPAN RAF1 GLS SDHAF2 SLC4A7 PTGFRN U2AF1 TOMM34 PRKD3 MSL3 MYH9 OGFOD1 ZNF408 LAMB2 KMT2C EIF4G3 SPTAN1 VTI1A COL6A1 YOD1 FBLIM1 RARG PRPF19 PTPRN IGFBP5 KIAA0930 APC PDXK GMEB2 DVL2 ANAPC1 USP22 TAF10 KIAA1143 PRPF8 CLDN4 STX5 KMT2A GRINA HAND1 MCUR1 FLNA SH3BP2 CDK12 MRTFA BLTP1 OPLAH NOL4L AKAP9 SRD5A3 RNF145 FBXO34 GIGYF1 RREB1 TBC1D24 ENAH CREG1 ASNS RGMB WARS1 NAV1 MIMS2 EIF4G1 ATAD3B MRPS26 CIAO2B ATXN7L3 PFKL LLGL1 CIAO2A B3GAT3 CLPX IDH2 SPAG9 ACOT7 TNNI3 TPRG1L PLK1 NOL6 ATP5MJ WDTC1 HSPH1 RAB15 ZER1 CDK2AP2 CDKN1A URB2 ANKRD11 ZNF282 DENND5A PKP4 PTPRS SRCAP MAP1A CUL5 CMTM3 ERBB3 SH3GL1 ILF3 GID8 ESPL1 PHF8 NDUFV3 BLOC1S3 SMG1 IMPDH1 MMP15 FBH1 ZNF585A SLC16A2 COA8 FOXK2 VWF D2HGDH PARP4 LIN9 SP2 RCC2 CASTOR1 TRPC4AP VOPP1 CNOT12 AGRN MDH2 FAM53B RELA LCOR NFE2L2 COL4A1 RECQL4 RBM10 FLNC INS-IGF2 SUSD6 PPM1G TNPO3 RAB5IF CHAC1 DST TFPI MIDN FAM8A1 APEH CHD8 ORAI3 PCDH1 FKBP8 LRRC58 IGF2BP2 TBC1D22B PACS1 ADGRL3 SUN1 SPINT1 CAMK2D ATXN1 BRCA1 ZBTB4 WNK2 PKD1 CTDSP2 G3BP1 AHNAK SUN2 ASXL1 NDST2 SORL1 SLC25A15 BOP1 PRKDC MECOM SLC39A3 MME KNL1 GDI1 DAGLB XPO7 VAPB JCAD EEF1G NFKBIE ATP13A1 XIAP RIF1 PEA15 LANCL1 HIGD2A ACTN4 CD74 DYRK2 TRIP10 TNRC6B FAM168B GTF2I BAZ2A HMGB3 NHSL1 EEF2K ADNP TCP11L2 RUNX2 DEDD MAGI2 GUCD1 TCF25 SELENON PROX1 SLC35B2 NUAK2 ARFGEF3 UCK2 CLSPN SON RAB1B GLB1L2 OGDH RAB8A CES2 ZNF581 CEMIP SETX PICK1 HNRNPA1 STX6 SLC29A2 SP140L TNS1 SP1 ATP2A2 CHMP1A EPHA2 NCOA4 UCP2 CAMK2N1 SRRM1 DIAPH1 PLEC MAPK6 DHRS2 HDAC7 CSRNP3 PIEZO1 LIMK1 EFCAB14 SLC12A9 CHD4 RPL36 SENP6 POM121C LARP1 JRK ADRM1 ICE1 NNT ATXN7 ZNF318 SERPINB9 WASF2 ZNF107 TAF5 GPAT2 USP11 EIF3A PACS2 LIMD1 AARS1 MTMR9 TMUB2 TRAPPC4 PITPNM1 SKI FURIN SRGAP2 AGPAT2 PXN PRCC TECPR2 ACTR8 ZNF551 CMTM7 HSPA12A ATG2A FAM171B ZNF74 COA3 CPD TF BAG4 CSK NDUFS8 CASP3 TSHZ1 FAR1 IP6K1 LRPPRC GRAMD1A TNKS2 CPS1 USP32 SERINC2 SLC20A1 MOB3A BBC3 JADE1 MRPL58 TMEM132A ZNF592 SLC1A4 TADA2B MRPL34 SPEN CC2D1B NRIP1 TMEM11 CTDSP1 LYPLA2 RC3H1 TMEM9 ELAVL1 DHCR24 MT1E PLXNB1 ATP13A2 ARHGAP1 EFHD1 XBP1 SEC61A1 ROBO1 PATL1 SPIN1 SLC19A1 ETNK2 DYM ITPR2 ZBTB18 CBLL1 SCAF4 KLF6 DCAF16 ADD2 BOD1L1 PDP2 MTSS2 PIM2 PLEK CDC25A PDCD11 CLEC16A TRAK1 TM7SF3 TCIRG1 GPRC5B CEP72 ZDHHC23 EGLN2 DAP APLP2 SNU13 CTBP2 UBL7 RIMOC1 CMTM6 SBF1 CDC42EP2 GRSF1 GATAD2A RHBDF1 E2F3 TMEM209 HTT CBS INSR QRICH1 WFS1 TSHZ3 UNC13B CDS2 CAVIN1 MGAT5 ITPKB MAML1 DARS2 LRP8 SLC25A6 PPCS PTK2 FBLN1 CHCHD2 RBM47 NUDT16L1 CBX5 ZDHHC7 CDC73 PYROXD2 PRSS8 CDC14B ZBTB7A PKN1 ATXN2L FTL TRIOBP ACOX3 PI15 ATP5MC2 BACH1 POLR3D ZNF358 LRRC59 TMEM205 EXTL3 EIF3C PJA2 PPFIBP1 MMS19 BNIP3L ZNF217 ARID1A MRC2 COPG1 RPL28 PLIN3 FBXL18 PTPN9 DCAF10 CAST LMTK2 HID1 ZRANB2 CLSTN1 HIF1AN ZNF562 LYRM4 NECTIN2 CNN2 NOP53 NIPSNAP2 POU2AF1 PAF1 NDUFB10 DLC1 SPOCK1 ANKRD17 PLXNA3 RPL13A RBM33 TNFRSF10B HYOU1 PSAP STK16 CHPF PLEKHH3 MPI C2CD2L NUDCD3 TPRN PPP1R35 PDLIM5 GMPPA THY1 LMBR1L SCAMP5 NIPSNAP1 HES1 CYB5B SPECC1L P3H3 CDC14A WWP1 WBP1L ZNF687 NR2F6 C8orf82 STRN4 CTSS MTMR3 BTN2A1 LAPTM5 CRMP1 CABLES1 KIF1C ZNF521 TNPO2 SETD5 KIF22 SCAF1 NUP93 AMFR AMMECR1L ADAR ING5 DHX30 ZNF142 EP300 TXNDC16 PSMD4 LBR POGZ S100P WNT5A TBC1D13 CCDC117 DENND4B GJA1 ANKIB1 ZNF501 TCP11L1 TSC1 PRR14L MAGED4B HIC2 TLCD1 GPRIN1 MYBL2 KDM4A TRAF4 ARVCF MBD6 AKAP10 MCM7 MFNG STK17B MGA MYO18A NPTX1 SSH2 PRELID1 SYNE2 ZMAT3 RGPD6 LDHB PLOD3 INTS15 GDA PRKRA NUP205 FBXL19 PSMB3 MRPL53 RAB5C GTSE1 SYNGR1 PRPF40A HEXA CDK5 KANSL3 YTHDF2 YWHAZ ESRP2 SREBF2 E2F1 TNS2 RAB11FIP5 STAT5B SF3B3 CPSF4 UNC13A WRNIP1 SMAGP SLC5A6
Column: pone.0311130.s007.xlsx-miR-24-3p-circRNA-Unnamed_3

Paper: PMC11567522 (part 1 of 2)
